Paper: PMC4982197
Source: Rummagene, which extracts columns of genes from supplementary tables. Genes are given as human symbols even where the study used another organism, and not in the table's order.

Column: 12864_2016_2961_MOESM2_ESM.docx-0-Gene_symbol
Genes (16): ACSL1, ACTC1, AMPD1, ASB12, ASB2, CD36, CREB5, CTSV, FBXO32, GAPDH, GLUL, KSR1, LIMS1, PTER, SNCG, TPM2

Column: 12864_2016_2961_MOESM5_ESM.xlsx-DEGs_267-gene_symbol
Genes (202): ABAT, ABHD2, ABHD5, ABRA, ACACB, ACOT11, ACSBG2, ACSL1, ACTC1, ADGRL4, AFMID, ALCAM, ALDH6A1, AMPD1, AMPD3, ANO6, AQP9, ARL4A, ARRDC2, ASB11, ASB12, ASB2, ASB5, ATP1B1, ATP5F1C, B4GALNT3, B4GALT4, BAZ1A, BCAR3, CA3, CAMSAP1, CBFB, CD36, CENPV, CHAC1, CHMP6, CIPC, CLDN1, COL15A1, COL4A6, CPT1A, CREB5, CREBBP, CTSC, CTSV, CYB5R3, CYRIB, CYTH3, DCUN1D5, DHCR24, DHCR7, DIXDC1, DNAJB4, DNAJC30, DOCK9, DPY19L1, EEF1B2, EGLN3, ELN, ELOVL1, ENAH, ESRRG, FBLN5, FBXL22, FBXO30, FBXO32, FGF1, FGFRL1, FHL1, FHL2, FKBP1B, FKBP5, FLVCR1, FOXO1, FOXO3, FSD2, GLRX2, GLUL, GM2A, GRAMD4, GRB10, GTF2IRD1, HES1, HOXB2, HSD17B7, HSPB7, HTRA3, IGF2BP3, INSIG1, IVNS1ABP, KCNE4, KCTD20, KLC1, KLF11, KLF9, KLHL24, KLHL30, KLHL40, KSR1, LDLRAD1, LIMS1, LOXL2, LRRFIP2, LRSAM1, LSS, LTBP1, MAFF, MAP4K5, MAPKAPK3, MB, METTL21C, MFSD2A, MOXD1, MSS51, MTMR1, MTX2, MYBPC1, MYH11, MYOT, MYOZ2, NEDD4, NFATC3, NFIL3, NIM1K, NOLC1, NUAK1, OLFML1, OSGIN1, PARVB, PDK4, PFDN1, PFKFB3, PITPNM3, PLA2G15, PLAC9, PLEKHO1, PLIN2, PM20D2, PNPLA2, PODN, POSTN, PPARGC1B, PPM1K, PPP3CA, PPRC1, PPTC7, PRKD1, PSD3, PTER, RCAN2, RGS16, RGS2, RHOF, RIC1, RILPL1, S1PR1, SBK2, SDHB, SEMA3F, SESN1, SGMS1, SGMS2, SH2B2, SH3PXD2A, SHLD2, SLC16A9, SLC25A22, SLC25A25, SLC25A42, SLC26A5, SLC27A1, SLC38A3, SLC41A3, SLC43A2, SLC4A4, SMPX, SMTNL1, SNCG, SNTB1, SRPX, ST8SIA6, STARD4, TBX15, TEC, THBS1, TIMP3, TMEM164, TMEM87A, TNRC6A, TNS1, TOGARAM2, TPM2, TRIM63, TRIP4, TSC22D1, TSC22D3, UCP3, ULK2, VPS11, XIRP1, YIPF6, ZFYVE21
